Paper: PMC5805504
Source: Rummagene, which extracts columns of genes from supplementary tables. Genes are given as human symbols even where the study used another organism, and not in the table's order.

Column: oncotarget-09-6659.nxml--Enzyme_Receptor
Caption: a highly selective TGFβRI inhibitor with an IC50 for the TGFβRI/Alk5 kinase domain of 0.**1**  Summary of the DiscoverX selectivity profile of galunisertibTGFβR1 (Alk5)Alk4/ACVR1BMINKTGFβR2RIPK2CSNK1A1MAP4K4GAKCSNK1E1Alk6/BMPR1BrafTNIKACVR2BRSK4Abl1ZAKNLKAlk3/BMPR1AAlk1/ACVRL1Alk2/ACVR1ACVR2ABMPR2
Genes (12): ACVR2A ACVR2B BMPR2 CSNK1A1 GAK MAP3K20 MAP4K4 MINK1 NLK RIPK2 RPS6KA6 TNIK
